Paper: PMC12041371
Gene lists read by software from the paper's tables and supplementary files (Rummagene). Names were converted to human gene symbols, whatever the organism studied; row order is not kept.

Column: 41598_2025_98152_MOESM2_ESM.docx-0-Genes
Genes (7): RETN, HLA-DRB5, SOS1, JUN, IRF1, SHC1, IKBKG
